Paper: PMC11178047
Gene lists read by software from the paper's tables and supplementary files (Rummagene). Names were converted to human gene symbols, whatever the organism studied; row order is not kept.

Column: Table_1.XLSX-Sheet3-Table_S1_DEGs_between_PD_and_Control_groups
Genes (694): RTN3 CCNB2 DAPP1 GUCY1B1 PF4 MYSM1 TMEM191B RHCE ADCY6 LSMEM1 PIP5K1C RTBDN ABCB9 DYRK3 ERN2 ORM2 SYCP2 ITGA2 TUBAL3 THNSL2 ADGRD1 NEUROG3 HBM ENTHD1 CAVIN2 EN2 UPK3A TRIM64 HESX1 ZNF85 TTC7B DPYSL3 SEC14L4 ERVV-2 HPGD MS4A2 MAOB TPSG1 CCDC3 CEACAM1 PLA2G4C IRX4 ZBTB49 CMAS AVPR1A NOG OR6Y1 BEND2 WLS MYO3B ZNF154 IL4 TNFAIP6 SULT1B1 SLC16A7 GLUL UCN2 BTNL8 CCL13 SEMA6B MYOD1 DSC2 CYP7A1 NID2 ALAS2 ARL14EP AICDA SIK1 SELENBP1 STMP1 CARNMT1 RRM2B GTSE1 PRR35 LEFTY1 CACNA1E PPM1E NDUFAF6 FCRLB SP5 ANKRD22 ARL4A CXCR1 ACOT12 EGF UTS2B DNAH12 MANSC1 TOX3 PPP4R2 ASGR2 MMP1 HNF4A B3GAT2 WASF3 CRTAM PCOLCE2 PTMS KRT23 ELFN1 CD36 GABRP TMEFF1 PPP1R14C SPTA1 VWCE LACTB2 NKD2 MCUR1 TMEM175 HTRA3 TMEM217 FBF1 LCN2 AGAP3 TRAPPC2 NXF3 CEP19 ANGPT2 SMN2 FUT9 CCL3 SYN1 GINS2 TRPM6 SYCE2 HEMGN SLC2A4 MAGEB1 GYPB UGT2B17 ARHGAP20 TNS1 SLC45A3 HOXB9 ADGRG3 LPAR4 CTDSPL PAWR CAPZA2 RADIL C18orf32 THEM5 NTRK1 CDH22 CSMD2 LEPR FRMD4A GP1BA ORM1 LAMC1 CAAP1 HBQ1 GNG11 CEACAM4 KRT32 RAD1 KIAA0408 TBX3 HSPB9 FPGT ARMC3 GALNT14 RIMS2 MMRN1 AMN TLX2 NEXN PGRMC1 ADRA2A MME SAMD14 CES1 RBPMS2 CHIT1 H4C8 CHST9 SDHC THBS4 FAM47C CEACAM8 OR6M1 ADM SH3BGRL2 DEPDC1B C21orf58 SOX17 DMXL2 CACNG6 SOX18 RASSF10 GYPA LPL BPI ACTL6B CA4 KLF10 IGF2BP3 SPEF1 C1orf116 CLEC1B RAB33B MMP8 OLFML2A KLK3 TMEM40 SAP30 GRB10 SULT1C4 SPRYD7 KISS1R GMPR FAM81B MNMIP1 P2RX3 RRM2 HMMR LILRB1 KIF4A OCLN CLIC4 TMEM156 CFAP161 MRC1 RAB27B LRRIQ3 MYH14 IFTAP OOEP LCE3E CYP1A1 BAMBI DLGAP3 PRTN3 CXCL11 ARHGAP33 BPGM ELANE PAGE5 COL10A1 NYX EIF1AY CRISP2 GASK1B ANO5 DOCK3 PLCH1 CENPW GABPA NALF2 PAGE2 COL17A1 TSPAN10 LRP12 ABCC4 LTF FAM131C IGLL1 MAOA PCSK1N LRRC4 SFRP5 AZU1 TAFA2 SUCNR1 PROS1 TNXB EFNB3 FBLIM1 NEURL3 VEGFC TMEM17 KBTBD6 CYP4F2 ASPM P4HA3 CALML4 CR1L PAGE2B ANGPT1 NLGN1 NKX1-2 GPR150 MSX1 M1AP AARD NID1 SIAE S100P GNB5 NEDD1 BHLHE23 EDAR IGFBP2 FBXO17 APCDD1 UCHL1 PRKAG3 MPO RYR2 CTSG HBA1 MYPOP CYP4F12 NEURL1B SLC1A3 RAB3C POLR3G CEP55 NLK MIS18BP1 GRIN2D LIMK2 ANKDD1A FOXE1 SCARF2 BAG4 LCE2D KLF16 EBI3 EVX1 ARMCX3 CLC DNAJC5B ZNF385D TNF JRKL HBD KRTAP4-1 CEP44 INHBA FHIT LIPH PLAAT2 HPR SPATA2L SNCB DCSTAMP C1QB TYMS TNFSF4 SGCE GCM2 PRDM7 MYRFL IRX3 FBRSL1 CLEC2L OR51G1 NPBWR1 TRPV4 ZNF732 CDH24 SLC4A1 ANO2 TPO IFITM5 CHN2 CBS CARD16 SYT3 ANK1 HBA2 GPR78 KIFC1 SPTY2D1 PRRG4 MMP25 PSD3 LHX1 PRKAR2B ZIC1 KIF16B FLT3 TH CYP4F3 ABCA13 PPFIA4 GJA4 NRSN1 MYH1 LTBP1 ULBP2 CYB561D1 KLF1 MMP9 PLEK2 ISLR2 CMTM2 SLC6A19 TRIM58 C1QC ARL15 PIR NRSN2 LCE1D OXTR DDX43 UTS2R MMP17 PI3 ATN1 WFDC1 ARHGAP6 VGLL2 FCGR2B CT47A11 CNTLN ZNF667 CNGB1 SLC18A2 OR11H12 GSTA2 GABRD MGAT3 PRKD1 ENPP3 THY1 RBM12B CACNG7 OTUD6B CEACAM3 XAGE1A HCN4 ODAD4 NCKAP1 RGS16 DUSP19 WDR35 AOC3 COCH SQLE BACE2 CAV1 CA2 ESAM DDAH1 MYO15A MMP24 MXRA5 FAM20A SLC25A37 GATA2 TPM1 SERPINI1 MDFIC RAVER1 SMAD5 C1D TCEAL9 CRHR2 UGT2B15 CEBPA HP MYL4 PGLYRP1 HTRA1 CAPN6 TPST1 TEX13A SYTL4 CD24 BMP2K CCAR1 CHI3L1 CLIC2 MYCN LHFPL6 CCR3 DEFA3 SERPINB10 PBK LY6G6C PTBP1 APOBEC3A WWC1 TUBA3C CEACAM6 ALPL CLEC4M PROK2 SYBU IL7 SLC25A39 SLPI SOX8 CA1 ADO MALL CADM3 PPARG ZNF654 CNTNAP2 ATAD3C CFAP107 PRUNE2 SPZ1 IFI27 C1orf216 MARCO RHBDL1 AK3 SLC34A3 CAMP EPB42 NRAS RAB13 MAP1B CC2D2B GIPR IL18 HEPACAM2 TAS2R60 TMSB15A PCDHA8 TNFRSF17 SYCE1L PTPN12 CETN3 FBXL17 CFAP47 SYNGR4 ZNF730 TENT5C ADAMDEC1 PKD2L1 SHISA3 P2RY1 NEUROG1 ACADL TGFB2 TMEM132A APC2 SCLT1 SMARCC2 GATA1 NDOR1 FNBP1L IQCH DHCR24 TAF13 ZNF703 AKAP19 PLAAT1 FAS LY6G6F ZNF575 TNFRSF10C LRP3 VSIG2 ZNF729 ASB9 RUNDC3A NT5C3A SNCA EBF4 AKAP12 CENPU CLDN4 PGA3 SLC6A14 POLB LYPD3 ARHGAP18 MYCT1 P2RY12 TMCC2 HJURP CCL4 MBOAT2 HDC NAA25 ZSCAN10 CLEC18A GP5 SLC2A5 GSTA5 TMOD1 CPTP MELK SF3A2 CDKN3 JADE3 SPSB4 NPAS3 SDC2 SKA3 SYNM RASL11A SNAP23 SELP SHISA7 CMIP PPBP UTF1 SOX1 ZNF354C NPBWR2 GALR3 HS3ST1 NRN1 ABLIM3 ZFP57 CKS2 PLPP3 GOLIM4 NR2F2 KLF5 RWDD3 THRB TFPI ANXA3 HBB PTPRH SMIM10 TFF3 TCN1 GPR37 KHDRBS2 SVIP SSPN PSORS1C2 JAM3 PLOD2 SRGAP1 AHSP PDX1 CAPN11 CD9 MS4A3 ZNF620 GABRE SYNPO OLFM4 TRPM5 KREMEN1 MORC1 MEIS3 ARG1 LRRC23 TP53TG3 PTH2 LIMS1 CCR6 DCAF10 SET POLE2 PDZD2 AGBL3 CTTN LGALSL FSTL4 TM4SF1 CDHR5 LYNX1 CALD1 BET1 CEND1 COL19A1 GPRC5D GLOD5 COX6A2 SPC25 CPA3 PARD6G CD226 ATP10B ARGLU1 TNRC18 CNKSR3 HBG1 CKB DEFA4 AVP TAF1B CENPM LCE1C C1RL FBLL1 MRGPRF FOXB1 RNF182 DNAI1 LUZP2 STEAP1 IRAG1 GRHL1 TEKTIP1 TRMT61B GSTA1 STRADB FRRS1L NFIB FKBP10

Column: Table_4.XLSX-Sheet1-Unnamed_0
Genes (147): CEACAM7 MS4A3 GNG3 SLC4A1 COLEC11 CFAP47 CYP4F3 ARG1 MYPOP PI3 ABCA13 LTF TMTC1 CRISP2 ALAS2 MMP25 CEACAM8 ADIG ANKDD1A DEFA3 HBQ1 CA1 CA4 GPR37 MMP9 PGLYRP1 SLC18A2 OSM NRN1 CAVIN2 SH3PXD2B TLCD4 HBD FAM81B INHBA SNCA FST TMC1 PHLDA2 HTRA3 GPR78 PCOLCE2 SELENBP1 MYH14 ACR UTY ORM1 NAMPT ADM BMX ARSF PAGE2B PAGE2 VWF TSLIG3B SPTA1 ATP4A CYB561D1 KREMEN1 OR2W3 S100P OTUD7B TPST1 DEFA4 SOCS3 SERPINB10 SIGLEC12 LRRN3 CHIT1 LRRC31 TSGA10IP MGAM VWCE CCR3 CACNA1E CEACAM6 CAMP MYCT1 LGALS13 MPO NOG RUNDC3A OLFM4 MME CADM3 TPO MMP17 FOXB1 ORM2 SPSB4 ACSM1 CACNG6 ELANE UCHL1 CENPA CTSG GYPB GRAPL GSTT1 FAM131C EN2 PRDM7 COL17A1 OOEP TRIM51 BPI ADGRG3 ZFP57 ANLN EPB42 DLX5 AZU1 TMOD1 COL10A1 RAVER1 TRIM58 RHCE HBM DSC2 LRRC4 ANXA3 AHSP PLOD2 PRRG3 BTNL8 HBA1 MYH1 IRX3 WFDC1 CHI3L1 CLC TCN1 MMP1 DOC2B DNAH10 IL22 TRPM6 SLPI HBA2 IL4 L1TD1 MXRA5 SYNGR4 TEX13A CLCN5 HBB LCN2

Column: Table_12.XLSX-miRNA-mRNA-TF-Unnamed_2
Genes (23): TF CAMTA2 ETV3L NHLH1 BARHL1 VSX2 PURB VAX1 HSFY2 ZIC4 SCRT1 CXXC5 MYT1 ZBTB18 BHLHE22 FOXD4L4 CSRNP3 TLX3 ZNF157 DACH2 ZHX1 ZNF534 BARHL2
